Paper: PMC6571761
Gene lists read by software from the paper's tables and supplementary files (Rummagene). Names were converted to human gene symbols, whatever the organism studied; row order is not kept.

Column: molecules-24-02002.nxml--Mode_of_Action
Caption: potential scaffolds important for predicting the potential activity within the largest cluster group identified (**Table 3**)  Summary of hierarchical clustering and maximum common substructure found in the largest cluster for each protein target group11HSDB1AKR1B1AMY2ADPP4FFAR1GCKMGAMPPARDPPARGRBP4
Genes (14): AMY2A, FFAR1, GCK, HSD11B1, INSR, MGAM, PDK2, PPARA, PPARD, PPARG, PTPN9, PYGL, RBP4, RXRA

Column: molecules-24-02002.nxml--Target_Enzyme
Genes (9): AKR1B1, AMY2A, DPP4, FFAR1, GCK, MGAM, PPARD, PPARG, RBP4
